Gene lists read by software from the paper's tables and supplementary files (Rummagene). Names were converted to human gene symbols, whatever the organism studied; row order is not kept.

Genes (369): ABCA13 ABCC11 ABCD3 ACBD3 ACSL5 ADARB2 AKAP6 ALLC ALOX15B AMPD1 ANKRD11 ANKRD18B ANKRD28 ANP32E AOC2 AP1S1 AP2A2 AP5B1 ARHGAP9 ARHGEF4 ARHGEF40 ARMCX4 ATG9A ATP5MC2 ATRNL1 ATXN1L ATXN7L1 AUTS2 BANP BAZ2A BCAN BCL11B BCR BEX4 BICDL1 BNC2 BPNT1 BRD1 BRWD3 BTBD2 BTBD6 C1orf116 C2 C2CD4D CABLES2 CAD CAMKK1 CATSPERT CBFA2T3 CBX2 CCDC125 CCDC127 CCDC191 CCDC47 CD2AP CD33 CDC5L CENPF CFAP99 CFHR1 CGGBP1 CHD2 CHD4 CHST2 CIC CLCA2 CLEC6A CLHC1 CLK1 CLK4 CNOT8 CNPY2 CNTNAP4 COL1A1 COL4A3 COL9A1 COP1 COPA CRB2 CTBP2 CTTNBP2NL CUL7 CWC22 CYYR1 D2HGDH DACH1 DACT2 DCAF12 DCAF5 DCDC2C DCPS DCXR DDB1 DDX54 DEDD2 DGKQ DHPS DIO2 DIO3 DNAAF4 DNAH1 DNAH17 DNAH2 DNAH9 DNAJC11 DNAJC5 DOCK9 DOT1L DYNLT2 EEA1 EEPD1 EIF3B EIF3H ELAVL2 ELOC EML3 ENGASE ENPP2 ENTHD1 EP300 EPB41L1 EPC2 ESCO2 FAF1 FAM13B FAM168A FAM170A FAM86B1 FBLN2 FBRS FBXO38 FBXO40 FBXO47 FCGR3A FGFR3 FILIP1 FKBP5 FNDC7 FSTL5 FYCO1 FZD7 GABRA4 GALNT17 GATA4 GET3 GGTLC1 GPR137C GPX4 GREM2 GRID2 GTF2H1 GXYLT1 H1-6 HCN3 HDGF HEPH HERC2 HEXIM1 HKDC1 HMCN2 IL12RB1 IL22RA2 IVD JADE2 JKAMP JMY KCNT1 KCTD9 KDM2B KIF13A KLHL13 KLHL30 KLHL9 KMT2C L3HYPDH LEO1 LPIN1 LRP2 LRRFIP2 LTBP1 MAGEB6 MARK1 MASP2 MATN3 MBD5 MCM2 MDM4 MEGF6 MEI1 MGAT5B MIDEAS MKI67 MOB3A MRC2 MRTFB MTCH2 MTRR MYH7 MYOF NBL1 NCOA2 NCOA3 NDST1 NEB NF1 NFE2L3 NIBAN2 NIPAL4 NIPBL NOTCH1 NOVA1 NPBWR2 NSD1 OR4F5 OR5L2 PACSIN2 PANK2 PARG PBRM1 PCDH8 PCDH9 PCDHB13 PCDHGA4 PCDHGC3 PDE4DIP PDGFRB PDIA5 PDZD7 PELO PHF20L1 PHKB PHTF2 PLAG1 PLBD2 PLEKHM3 PLIN3 PNPLA2 POFUT4 POLR1A PPEF2 PPIL4 PPP1R12A PPP1R12C PPP1R13B PREP PRG4 PRRC2C PSENEN PSMC4 PSMD5 PTGDR2 PTPN13 PTPN14 PTPRC PTPRS PTPRU PUS7 PZP QRFPR R3HDM1 RAC3 RAPGEF3 RASAL3 RASGRP2 RBM10 RFX6 RHCG RNF135 RNF19B RRAGD RYR1 RYR2 SAMD15 SASH1 SCRIB SDK2 SEC16A SERPINB7 SERPINE3 SERPINF1 SH3GL3 SH3TC1 SHMT2 SIGLEC1 SLC14A1 SLC16A9 SLC20A1 SLC25A25 SLC2A11 SLC45A2 SLITRK4 SLITRK6 SMG7 SNAPC4 SORT1 SP3 SP9 SPAG17 SPECC1 SPPL2B SPPL2C SPTA1 SRGAP3 STAG2 STARD9 SULT1A1 SVEP1 SYBU SYNCRIP SYNJ1 TAT TBC1D1 TCF3 TCOF1 TDRD5 TEAD2 TECTA TENM2 THNSL2 THSD1 TINF2 TIRAP TM9SF2 TMEM126B TMEM154 TMEM161A TMEM26 TMEM52B TMEM59L TMEM68 TNRC6C TOP1 TP53 TRABD2B TRAM1 TRAPPC12 TRIP13 TRMT1L TRMU TRPV3 TSC2 TTC34 TTLL4 TYW1 UBC UMODL1 UNC5C USP17L7 USP21 USP7 VHL WARS1 WBP2NL XPO1 YDJC YPEL1 YPEL5 YTHDF1 YWHAG ZBTB20 ZMYM4 ZNF12 ZNF484 ZNF622 ZNF700 ZNF711 ZNF780B ZNF816 ZP2
Column: Table1.XLSX-somatic_variants-Supplementary_table_Somatic_and_germline_mutations_of_CCPRCC; Table1.XLSX-somatic_variants-Unnamed_47; Table1.XLSX-somatic_variants-Unnamed_61
Caption: Click here for additional data file

Genes (17): APC BLM BRCA1 BRCA2 BRIP1 CDH1 CFTR FANCA FANCI FLCN MRE11 MUTYH NF1 NTHL1 PALB2 RAD50 SMAD4
Column: Table1.XLSX-germline_variants-Supplementary_table_Somatic_and_germline_variants_of_CCPRCC; Table1.XLSX-germline_variants-Unnamed_47; Table1.XLSX-germline_variants-Unnamed_61
Caption: Click here for additional data file

Genes (259): ABCA13 ABCD3 ACBD3 AKAP6 ALLC ALOX15B ANKRD11 ANP32E AP1S1 AP2A2 AP5B1 APC ARHGAP9 ARHGEF4 ARHGEF40 ATP5MC2 ATRNL1 ATXN1L AUTS2 BANP BAZ2A BCAN BCL11B BCR BEX4 BICDL1 BLM BNC2 BPNT1 BRCA1 BRCA2 BRIP1 BRWD3 BTBD2 C1orf116 C2 C2CD4D CAD CATSPERT CBFA2T3 CBX2 CCDC191 CD33 CDH1 CFAP99 CFHR1 CFTR CGGBP1 CHD2 CHD4 CHST2 CIC CLCA2 CLEC6A CLK1 CNOT8 CNPY2 CNTNAP4 COP1 COPA CRB2 CTBP2 CUL7 CWC22 CYYR1 DACT2 DCAF12 DCDC2C DCPS DDB1 DEDD2 DGKQ DHPS DIO2 DIO3 DNAAF4 DNAH1 DNAH2 DNAH9 DNAJC11 DNAJC5 DOCK9 DOT1L EIF3B ELOC EML3 ENGASE ENTHD1 EP300 EPB41L1 EPC2 FAM13B FAM168A FAM170A FAM86B1 FANCA FANCI FBLN2 FBXO38 FBXO47 FCGR3A FGFR3 FILIP1 FKBP5 FLCN FSTL5 FYCO1 FZD7 GABRA4 GALNT17 GATA4 GET3 GGTLC1 GREM2 GRID2 GTF2H1 GXYLT1 H1-6 HEPH HERC2 HKDC1 HMCN2 IL22RA2 IVD JADE2 JKAMP KCNT1 KCTD9 KDM2B KLHL13 KLHL30 KLHL9 KMT2C LRRFIP2 MAGEB6 MATN3 MCM2 MDM4 MEGF6 MGAT5B MIDEAS MKI67 MOB3A MRC2 MRE11 MRTFB MTRR MUTYH MYH7 MYOF NCOA2 NCOA3 NDST1 NEB NFE2L3 NIBAN2 NOTCH1 NOVA1 NPBWR2 NSD1 NTHL1 OR4F5 OR5L2 PACSIN2 PALB2 PARG PCDH9 PCDHB13 PCDHGA4 PCDHGC3 PDE4DIP PDGFRB PDZD7 PELO PHTF2 PLAG1 PLEKHM3 PLIN3 PNPLA2 POLR1A PPP1R12C PREP PRRC2C PSENEN PSMC4 PSMD5 PTGDR2 PTPRC PTPRS PUS7 RAD50 RAPGEF3 RASAL3 RHCG RNF135 RNF19B RYR1 RYR2 SAMD15 SCRIB SDK2 SERPINE3 SERPINF1 SH3GL3 SH3TC1 SHMT2 SIGLEC1 SLC14A1 SLC16A9 SLC25A25 SLC45A2 SLITRK4 SLITRK6 SMAD4 SNAPC4 SORT1 SP3 SP9 SPECC1 SPPL2B SPPL2C SPTA1 SRGAP3 STARD9 SYBU SYNCRIP SYNJ1 TBC1D1 TCF3 TCOF1 TDRD5 TEAD2 TECTA TENM2 THNSL2 TINF2 TM9SF2 TMEM154 TMEM161A TMEM26 TMEM68 TOP1 TRABD2B TRAPPC12 TRMT1L TRMU TYW1 UNC5C USP17L7 USP21 USP7 VHL XPO1 YPEL5 ZNF622 ZNF711 ZNF780B ZNF816 ZP2
Column: Table1.XLSX-SNV_prediction-Function_prediction_of_SNV
Caption: Click here for additional data file

Genes (5): CA9 KIT KRT7 MME TFE3
Column: pore-27-1609809.nxml--Markers
Caption: detect somatic variants, and targeted sequencing of 63 genes, selected per the NCCN guidelines (**Table 3**)  63 genes for germline testing (NCCN guideline-recommended)POLEPRSS1PTENRAD50RAD51CRAD51DRB1RETRHBDF2SDHASDHBSDHCSDHDSMAD4SPINK1STK11TP53TSC1TSC2VHLXRCC2

Genes (21): APC ATM AXIN2 BAP1 BARD1 BLM BMPR1A BRCA1 BRCA2 BRIP1 CDH1 CDK12 CFTR CHEK2 EGFR EPCAM FANCA FANCC FANCD2 FANCG FANCI
Column: pore-27-1609809.nxml--63_genes_for_germline_testing

Genes (21): FH FLCN GALNT12 GREM1 HOXB13 MEN1 MET MITF MLH1 MRE11 MSH2 MSH3 MSH6 MUTYH NBN NF1 NF2 NTHL1 PALB2 PMS2 POLD1
Column: pore-27-1609809.nxml--Unnamed_1

Genes (21): POLE PRSS1 PTEN RAD50 RAD51C RAD51D RB1 RET RHBDF2 SDHA SDHB SDHC SDHD SMAD4 SPINK1 STK11 TP53 TSC1 TSC2 VHL XRCC2
Column: pore-27-1609809.nxml--Unnamed_2

Paper: PMC8432294
